Paper: PMC6695957
Gene lists read by software from the paper's tables and supplementary files (Rummagene). Names were converted to human gene symbols, whatever the organism studied; row order is not kept.

Column: ijms-20-03822.nxml--Molecule
Caption: evidence for the dysregulation of E2 and P4 signaling pathways in both endometriotic lesions (**Table 1**)  P4 and E2 signaling factors dysregulated in endometriotic lesionsProgesterone ReceptorCOUPTFIIWNT4HAND2IGFBP1FOXO1FKBP52GATA2Estrogen receptor 1ESR2c-MYCCCND1GREBFGF-9SRC-1
Genes (10): CCND1, IGFBP1, HAND2, GATA2, FKBP4, FGF9, NR2F2, FOXO1, ESR2, WNT4
